Paper: PMC4456328
Gene lists read by software from the paper's tables and supplementary files (Rummagene). Names were converted to human gene symbols, whatever the organism studied; row order is not kept.

Column: 10.1177_2041731415575857.nxml--Unnamed_0
Caption: An overview of changes in cytokine levels for the different fractions is given in **Table 2**  Cytokine levels in cell culture medium relative to controlEMDF1F2F3F4F5F6F7F8F9F10F11F12F13
Genes (9): ATP5PF, F10, F11, F12, F3, F5, F7, F8, F9

Column: 10.1177_2041731415575857.nxml--PDL_cells
Caption: An overview of changes in cytokine levels for the different fractions is given in **Table 2**  Cytokine levels in cell culture medium relative to controlEMDF1F2F3F4F5F6F7F8F9F10F11F12F13
Genes (11): ATP5PF, EMD, F10, F11, F12, F2, F3, F5, F7, F8, F9
